Paper: PMC10171912
Source: Rummagene, which extracts columns of genes from supplementary tables. Genes are given as human symbols even where the study used another organism, and not in the table's order.

Column: 12913_2023_9430_MOESM1_ESM.docx-0-Search_ID
Caption: to identify relevant sources that were not found through the database searches. See Table **1**  Supplementary Material 1: Search Strategies
Genes (19): RPS5 RPS25 RPS16 RPS23 RPS29 FAU RPS13 RPS20 RPS28 RPS19 RPS27 RPS21 RPS26 HTR1E PSMD1 RPS18 RPS15 RPS17 RPS24
